Paper: PMC9144646
Gene lists read by software from the paper's tables and supplementary files (Rummagene). Names were converted to human gene symbols, whatever the organism studied; row order is not kept.

Column: vetsci-09-00247.nxml--Unnamed_0
Caption: the averages of the parameter changes for these neuropeptide prohormone genes are summarized in **Table 3**  Parameter estimates for neuropeptide prohormone genes that presented changes in domestic or wild speciesSymbol 2DomesticAPLNWild terrestrialADCYAP1AVPCCKGHRHTOR2XVGF
Genes (6): ADCYAP1 APLN AVP CCK GHRH VGF
